Paper: PMC9745174 (part 1 of 4)
Source: Rummagene, which extracts columns of genes from supplementary tables. Genes are given as human symbols even where the study used another organism, and not in the table's order.

Column: Table_2.xlsx-HADb-AMBRA1
Caption: and NCBI (https://www.ncbi.nlm.nih.gov/). A total of 2,209 ATGs were identified in the datasets ( **Supplemental Table 2**)  Click here for additional data file
Genes (220): APOL1, ARNT, ARSA, ARSB, ATF4, ATF6, ATG10, ATG101, ATG12, ATG13, ATG14, ATG16L1, ATG16L2, ATG2A, ATG2B, ATG3, ATG4A, ATG4B, ATG4C, ATG4D, ATG5, ATG7, ATG9A, ATG9B, ATIC, BAG1, BAG3, BAK1, BAX, BCL2, BCL2L1, BECN1, BID, BIRC5, BIRC6, BNIP1, BNIP3, BNIP3L, CALCOCO2, CAMKK2, CANX, CAPN1, CAPN10, CAPN2, CAPNS1, CASP1, CASP3, CASP4, CASP8, CCL2, CCR2, CD46, CDKN1A, CDKN1B, CDKN2A, CFLAR, CHMP2B, CHMP4B, CLN3, CTSB, CTSD, CTSL, CX3CL1, CXCR4, DAPK1, DAPK2, DDIT3, DIRAS3, DLC1, DNAJB1, DNAJB9, DRAM1, EDEM1, EEF2, EEF2K, EGFR, EIF2AK2, EIF2AK3, EIF2S1, EIF4EBP1, EIF4G1, ERBB2, ERN1, ERO1A, FADD, FAS, FKBP1A, FKBP1B, FOS, FOXO1, FOXO3, GAA, GABARAP, GABARAPL1, GABARAPL2, GAPDH, GNAI3, GOPC, GRID1, GRID2, HDAC1, HDAC6, HGS, HIF1A, HSP90AB1, HSPA5, HSPA8, HSPB8, IFNG, IKBKB, IKBKE, IL24, IRGM, ITGA3, ITGA6, ITGB1, ITGB4, ITPR1, KIF5B, KLHL24, LAMP1, LAMP2, MAP1LC3A, MAP1LC3B, MAP1LC3C, MAP2K7, MAPK1, MAPK3, MAPK8, MAPK8IP1, MAPK9, MBTPS2, MLST8, MTMR14, MTOR, MYC, NAF1, NAMPT, NBR1, NCKAP1, NFE2L2, NFKB1, NKX2-3, NLRC4, NPC1, NRG1, NRG2, NRG3, P4HB, PARP1, PEA15, PELP1, PEX14, PEX3, PIK3C3, PIK3R4, PINK1, PPP1R15A, PRKAB1, PRKAR1A, PRKCD, PRKCQ, PRKN, PTEN, PTK6, RAB11A, RAB1A, RAB24, RAB33B, RAB5A, RAB7A, RAC1, RACK1, RAF1, RB1, RB1CC1, RELA, RGS19, RHEB, RPS6KB1, RPTOR, RUBCN, SAR1A, SERPINA1, SESN2, SH3GLB1, SIRT1, SIRT2, SPHK1, SPNS1, SQSTM1, ST13, STK11, SUPT20H, TBK1, TM9SF1, TMEM74, TNFSF10, TP53, TP53INP2, TP63, TP73, TSC1, TSC2, TUSC1, ULK1, ULK2, ULK3, USP10, UVRAG, VAMP3, VAMP7, VEGFA, VMP1, WDFY3, WDR45, WDR45B, WIPI1, WIPI2, ZFYVE1

Column: Table_2.xlsx-AUTOPHAGY_DATABASE-ABCB6
Caption: and NCBI (https://www.ncbi.nlm.nih.gov/). A total of 2,209 ATGs were identified in the datasets ( **Supplemental Table 2**)  Click here for additional data file
Genes (764): ABL1, ABL2, ABR, ACAP2, ACAP3, ACBD5, ACTA1, ACTA2, ACTB, ACTC1, ACTG1, ACTG2, ACTR2, ACTR3, ACTR3B, AFG2A, AFG2B, AFG3L2, AGFG1, AKT1, AKT1S1, AKT2, AKT3, ALK, ALPG, ALPI, ALPL, ALPP, AMBRA1, ANK1, ANK2, ANK3, ANKK1, ANKRD28, ANKRD44, AP1AR, AP1B1, AP1G1, AP1G2, AP1M1, AP1M2, AP1S1, AP1S2, AP1S3, AP2A1, AP2A2, AP2B1, AP2M1, AP2S1, AP3B2, AP3D1, AP3M1, AP3M2, AP4B1, AP4E1, AP4M1, APAF1, ARAF, ARF6, ARFGEF1, ARFGEF2, ARHGAP10, ARHGAP22, ARHGAP26, ARHGAP42, ARHGEF17, ARHGEF4, ARHGEF9, ARL2, ARNT, ARNT2, ATF4, ATG10, ATG101, ATG12, ATG13, ATG14, ATG16L1, ATG16L2, ATG2A, ATG2B, ATG3, ATG4A, ATG4B, ATG4C, ATG4D, ATG5, ATG7, ATG9A, ATG9B, ATM, ATR, AURKA, AXL, BAG3, BCL2, BCL2L1, BCR, BDNF, BECN1, BECN2, BLCAP, BLK, BMAL1, BMAL2, BNIP3, BRAF, BRSK1, BRSK2, CACNG5, CALCOCO2, CAMK1, CAMK1D, CAMK1G, CAMK2B, CAMK2D, CAMK2G, CAMKK1, CAMKK2, CAPN1, CAPN10, CAPN11, CAPN12, CAPN13, CAPN14, CAPN2, CAPN3, CAPN5, CAPN6, CAPN7, CAPN8, CAPN9, CAPNS1, CAPNS2, CASP3, CDK1, CDK11A, CDK13, CDK16, CDK17, CDK18, CDK2, CDK5, CDKL1, CDKL4, CDKL5, CDKN1B, CDKN2A, CELF1, CELF2, CELF3, CELF5, CHUK, CLEC16A, CLOCK, CLTA, CLTB, CLTC, COL4A6, CSNK1A1L, CSNK1D, CSNK1G2, CSNK2A1, CSNK2A2, CSNK2B, CTSB, CTSD, CTSE, CTSL, CTSV, DAPK1, DAPK2, DAPK3, DAW1, DDIT4, DEPTOR, DES, DIRAS3, DNM1, DNM1L, DNM2, DNM3, DNPEP, DRAM1, DRAM2, E2F1, E2F2, EEF1A1, EEF1A2, EGFR, EI24, EIF2AK1, EIF2AK2, EIF2AK3, EIF2AK4, EIF2S1, EIF4E, EIF4E1B, EIF4EBP1, EIF4EBP2, EIF4EBP3, EPAS1, EPG5, EPHA2, EPHA3, EPHA4, EPHA5, EPHB1, EPHB2, EPHB3, EPN1, EPN2, EPN3, ERBB2, ERBB3, ERBB4, ERN1, ERN2, EVA1A, EXOC1, EXOC2, EXOC3, EXOC3L1, EXOC3L4, EXOC4, EXOC5, EXOC6, EXOC6B, EXOC7, EXOC8, FBXW7, FGFR1, FGFR2, FGFR3, FGR, FIS1, FKBP1A, FKBP8, FOS, FOXO1, FOXO3, FUNDC1, GABARAP, GABARAPL1, GABARAPL2, GAPDH, GAPDHS, GBF1, GFAP, GLIPR2, GOPC, GRAMD1B, GRB2, HARBI1, HCK, HDAC1, HDAC4, HDAC5, HDAC6, HDAC7, HIF1A, HIF3A, HRAS, HSPA1A, HSPA1B, HSPA1L, HSPA2, HSPA5, HSPA6, HSPA8, HUNK, IARS1, IGF1R, IKBKB, INS, INSR, INSRR, INTS13, IRGM, IRS1, IRS2, IRS4, ITPR1, ITPR2, ITPR3, JUN, KAT5, KAT6A, KAT6B, KAT7, KAT8, KEAP1, KLHL1, KLHL12, KLHL13, KLHL17, KLHL18, KLHL2, KLHL20, KLHL24, KLHL28, KLHL4, KLHL5, KLHL8, KPNA6, KRAS, KRT5, KRT6A, KRT6B, KRT6C, KRT71, KRT72, KRT73, KRT74, KRT75, KRT76, KRT79, KRT8, KRT81, KRT82, KRT83, KRT84, KRT85, KSR1, KSR2, LACTBL1, LAMP1, LAMP2, LATS2, LCK, LPIN1, LPIN2, LPIN3, LRBA, LRSAM1, LYST, MAN2A2, MAN2B1, MAN2C1, MAP1LC3A, MAP1LC3B, MAP1LC3C, MAP2K1, MAP2K2, MAP2K3, MAP2K4, MAP2K5, MAP2K6, MAP2K7, MAP3K14, MAP3K6, MAP4K1, MAP4K2, MAP4K3, MAP4K5, MAPK1, MAPK10, MAPK14, MAPK15, MAPK3, MAPK7, MAPK8, MAPK8IP1, MAPKAP1, MARK1, MARK2, MARK3, MARK4, MELK, MERTK, MFN1, MFN2, MINK1, MITF, MLST8, MTM1, MTMR1, MTMR14, MTMR2, MTMR4, MTMR6, MTMR7, MTMR8, MTMR9, MTOR, MTRF1L, MX1, MX2, MYD88, MYLK, MYLK3, MYO3A, NAPSA, NBEA, NBR1, NCOA4, NFE2L1, NFE2L2, NFE2L3, NFKB1, NFKB2, NFKBIA, NFKBIB, NFKBID, NFKBIE, NFKBIZ, NLRC3, NLRC5, NLRP1, NLRP12, NLRP13, NLRP14, NLRP2, NLRP3, NLRP4, NLRP5, NLRP7, NLRP8, NLRP9, NOD1, NOD2, NOXO1, NPAS2, NPAS3, NRAS, NRBF2, NTRK2, NUAK1, NUAK2, NVL, OPA1, OPHN1, PA2G4, PAK1, PAK2, PAK3, PAK4, PAK5, PAK6, PDK1, PDPK1, PEX1, PEX5, PEX5L, PGA3, PGA4, PGA5, PGAM5, PI4KB, PIK3C2A, PIK3C2B, PIK3C3, PIK3CA, PIK3CB, PIK3CD, PIK3CG, PIK3R4, PINK1, PIP4K2A, PIP5K1A, PIP5K1B, PIP5K1C, PKN1, PKN2, PKN3, PLCB4, PLCD1, PLCG1, PLCG2, PLCH1, PLCH2, PLD1, PLD2, PNCK, POC1A, POC1B, PPP1CA, PPP1CC, PPP2CA, PPP2CB, PPP2R1A, PPP2R1B, PPP2R2A, PPP2R2B, PPP2R2C, PPP2R2D, PPP2R3A, PPP2R3B, PPP2R3C, PPP2R5A, PPP2R5B, PPP2R5C, PPP2R5D, PPP2R5E, PPP4C, PPP6C, PREX1, PREX2, PRKAA1, PRKAA2, PRKAB1, PRKAB2, PRKACA, PRKACB, PRKCA, PRKCB, PRKCD, PRKCE, PRKCG, PRKCH, PRKCI, PRKCQ, PRKCZ, PRKDC, PRKN, PRMT1, PRMT3, PRMT8, PRR5, PRR5L, PTEN, PTPA, RAB10, RAB12, RAB1A, RAB1B, RAB33B, RAB5A, RAB5B, RAB5C, RAB7A, RAB8A, RAB9A, RABGEF1, RAF1, RALA, RALB, RALGAPA1, RALGAPA2, RB1CC1, RCAN1, REL, RELA, RELB, RET, RGL1, RGS19, RHEB, RICTOR, RIPK1, RIPK4, RPS6KA1, RPS6KA3, RPS6KA4, RPS6KA6, RPS6KB1, RPS6KB2, RPTOR, RRAGA, RRAGB, RRAGC, RRAGD, RUBCN, RUBCNL, RUNX1, RUNX3, RYR1, RYR2, RYR3, SAR1A, SAR1B, SBF2, SCOC, SEC16A, SEC16B, SEC23A, SEC23B, SEC24B, SEC24C, SEC24D, SESN1, SESN2, SESN3, SGK2, SH3GL1, SH3GL2, SH3GL3, SH3GLB1, SH3GLB2, SHC1, SHC2, SHC3, SHC4, SIDT1, SIDT2, SIK1, SIK2, SIK3, SIM2, SIN3A, SIN3B, SIPA1L3, SIRT1, SLC1A1, SLC1A2, SLC1A4, SLC1A5, SLC1A6, SLC1A7, SLC36A1, SLC36A4, SLC3A1, SLC3A2, SLC7A10, SLC7A11, SLC7A5, SLC7A6, SLC7A7, SLC7A8, SLC7A9, SMPD1, SMPDL3B, SNAP29, SNRK, SNRNP40, SNX1, SNX30, SNX4, SOD1, SOD2, SOS1, SOS2, SPATA13, SPATA31E1, SPG7, SQSTM1, SRC, STING1, STK11, STK24, STK25, STK26, STK36, STK38L, STK4, STX17, STX7, STX8, STXBP1, STXBP2, STXBP3, SUPT20H, SYF2, TBC1D12, TBC1D14, TBC1D25, TBC1D4, TBC1D5, TBC1D7, TBK1, TECPR1, TELO2, TEP1, TFE3, TFEB, TGFBRAP1, TIGAR, TLE5, TM9SF1, TM9SF2, TM9SF3, TM9SF4, TMEM150B, TMEM74, TNFAIP2, TNIK, TNS1, TNS2, TNS3, TOMM7, TOR1B, TP53INP2, TPR, TPTE2, TRADD, TRAF1, TRAF2, TRAF3, TRAF4, TRAF5, TRAF6, TRAPPC1, TRAPPC10, TRAPPC2, TRAPPC3, TRAPPC4, TRAPPC5, TRAPPC6A, TRAPPC6B, TRAPPC8, TRAPPC9, TRRAP, TSC1, TSC2, TSLIG2, UBB, UBC, UBE2A, UBE2D2, UBE2D3, UBE2H, UBE2J2, UBE2L3, UBE2N, UGT1A1, UGT1A10, UGT1A6, UGT1A9, UGT2A1, UGT2A3, UGT2B10, UGT2B15, UGT2B17, UGT2B28, UGT2B4, UGT2B7, ULK1, ULK2, ULK3, USP6NL, UVRAG, VAMP3, VAMP7, VAMP8, VCP, VDAC1, VDAC2, VDAC3, VIM, VMP1, VPS13A, VPS13C, VPS16, VPS18, VPS33A, VPS33B, VPS39, VPS41, VPS45, VTI1B, WAC, WDFY3, WDFY4, WDR3, WDR45, WDR45B, WDR5, WDR5B, WIPI1, WIPI2, YES1, YME1L1, ZFYVE1, ZNF766

Column: Table_2.xlsx-GSEA-AC091230_1
Caption: and NCBI (https://www.ncbi.nlm.nih.gov/). A total of 2,209 ATGs were identified in the datasets ( **Supplemental Table 2**)  Click here for additional data file
Genes (466): ABL1, ABL2, ACBD5, ACER2, ADRA1A, ADRB2, AKT1, AMBRA1, ATG10, ATG101, ATG12, ATG13, ATG14, ATG16L1, ATG16L2, ATG2A, ATG2B, ATG3, ATG4A, ATG4B, ATG4C, ATG4D, ATG5, ATG7, ATG9A, ATG9B, ATM, ATP13A2, ATP5IF1, ATP6V0A1, ATP6V0A2, ATP6V0B, ATP6V0C, ATP6V0D1, ATP6V0D2, ATP6V0E1, ATP6V0E2, ATP6V1A, ATP6V1B1, ATP6V1B2, ATP6V1C1, ATP6V1C2, ATP6V1D, ATP6V1E1, ATP6V1E2, ATP6V1G1, ATP6V1G2, ATP6V1H, BAD, BAG3, BCL2, BCL2L11, BECN1, BECN2, BMF, BNIP3, BNIP3L, BOK, C9orf72, CALCOCO2, CAMKK2, CAPN1, CAPNS1, CASP3, CDC37, CDK5, CDK5R1, CHMP2A, CHMP2B, CHMP3, CHMP4A, CHMP4B, CHMP4C, CHMP6, CISD2, CLEC16A, CLN3, CLU, CPTP, CSNK2A1, CSNK2A2, CSNK2B, CTSA, CTSK, CTTN, DAP, DAPK1, DAPK2, DAPK3, DAPL1, DCN, DDIT3, DEPP1, DHRSX, DNM1L, DRAM1, DRAM2, DYNLL1, DYNLL2, EEF1A1, EEF1A2, EI24, EIF2AK4, EIF4G1, EIF4G2, ELAPOR1, EMC6, EP300, EPG5, EPM2A, ERCC4, ERN1, EXOC1, EXOC4, EXOC7, EXOC8, FBXL2, FBXO7, FBXW7, FEZ1, FEZ2, FIS1, FLCN, FOXK1, FOXK2, FOXO1, FOXO3, FUNDC1, FUNDC2, FYCO1, FZD5, GABARAP, GABARAPL1, GABARAPL2, GAPDH, GATA4, GBA1, GFAP, GNAI3, GOLGA2, GPSM1, GSK3A, GSK3B, HAX1, HDAC10, HDAC6, HERC1, HGF, HGS, HIF1A, HK2, HMGB1, HMGB4, HMOX1, HSP90AA1, HSPA8, HSPB1, HSPB8, HTR2B, HTRA2, HTT, IFI16, IFNA1, IFNA10, IFNA13, IFNA14, IFNA16, IFNA17, IFNA2, IFNA21, IFNA4, IFNA5, IFNA6, IFNA7, IFNA8, IFNG, IFT20, IFT88, IKBKG, IL10, IL10RA, IL4, ILRUN, INS, IRGM, ITPR1, KAT5, KAT8, KDM4A, KDR, KEAP1, KIF25, KLHL22, KLHL3, LACRT, LAMP2, LAMP3, LAMTOR1, LAMTOR2, LAMTOR3, LAMTOR4, LAMTOR5, LARP1, LARS1, LEP, LEPR, LGALS8, LIX1, LIX1L, LRRK2, LRSAM1, LZTS1, MAP1LC3A, MAP1LC3B, MAP1LC3B2, MAP1LC3C, MAP3K7, MAPK15, MAPK3, MAPK8, MAPT, MARK2, MCL1, MCOLN1, MEFV, MET, MFN1, MFN2, MFSD8, MID2, MLST8, MT3, MTCL1, MTCL2, MTCL3, MTDH, MTERF3, MTM1, MTMR14, MTMR3, MTMR8, MTMR9, MTOR, MUL1, MVB12A, NAMPT, NBR1, NEDD4, NLRP6, NOD1, NPC1, NPRL2, NPRL3, NRBP2, NSFL1C, NUPR1, OPTN, OSBPL7, PACS2, PAFAH1B2, PARK7, PGAM5, PHF23, PIK3C2B, PIK3C3, PIK3CA, PIK3CB, PIK3R2, PIK3R4, PIKFYVE, PIM2, PINK1, PIP4K2A, PIP4K2B, PIP4K2C, PLAA, PLEKHF1, PLK2, PLK3, POLDIP2, PPARGC1A, PRKAA1, PRKAA2, PRKAB1, PRKAB2, PRKACA, PRKAG1, PRKAG2, PRKAG3, PRKD1, PRKN, PSAP, PSEN1, PTK2, PTPN22, PYCARD, QSOX1, RAB12, RAB1A, RAB1B, RAB23, RAB33B, RAB35, RAB39B, RAB3GAP1, RAB3GAP2, RAB5A, RAB7A, RAB8A, RALB, RASIP1, RB1CC1, RETREG1, RHEB, RIPK2, RMC1, RNF152, RNF41, RNF5, ROCK1, RPTOR, RRAGA, RRAGB, RRAGC, RRAGD, RUBCN, RUBCNL, RUFY4, SCFD1, SCOC, SEC22B, SESN1, SESN2, SESN3, SH3BP4, SH3GLB1, SIRT1, SIRT2, SLC38A9, SMCR8, SMURF1, SNAP29, SNAPIN, SNCA, SNF8, SNRNP70, SNX14, SNX32, SNX5, SNX6, SPATA18, SPTLC1, SPTLC2, SQSTM1, SRC, SREBF1, SREBF2, STAM, STAM2, STAT3, STBD1, STING1, STK11, STUB1, STX12, STX17, SUPT5H, SVIP, SYNPO2, TAB2, TAB3, TBC1D12, TBC1D14, TBC1D25, TBC1D5, TBK1, TCIRG1, TECPR1, TEX264, TFEB, TICAM1, TIGAR, TLK2, TMEM150A, TMEM150B, TMEM150C, TMEM41B, TMEM59, TMEM74, TOMM20, TOMM22, TOMM40, TOMM5, TOMM6, TOMM7, TOMM70, TP53, TP53INP1, TP53INP2, TPCN1, TPCN2, TRAPPC8, TREM2, TRIB3, TRIM13, TRIM21, TRIM22, TRIM65, TRIM8, TSC1, TSC2, TSG101, TSPO, UBQLN1, UBQLN2, UBQLN4, UBXN2A, UBXN2B, UBXN6, UCHL1, ULK1, ULK2, USP10, USP13, USP30, USP33, UVRAG, VAMP8, VCP, VDAC1, VMP1, VPS13C, VPS13D, VPS16, VPS25, VPS26A, VPS26B, VPS28, VPS33A, VPS35, VPS36, VPS37A, VPS37B, VPS37C, VPS37D, VPS4A, VPS4B, VTA1, WAC, WASHC1, WDFY3, WDR24, WDR41, WDR45, WDR45B, WDR6, WDR81, WIPI1, WIPI2, XBP1, XPA, YOD1, ZC3H12A, ZFYVE1, ZKSCAN3, ZMPSTE24

Column: Table_2.xlsx-NCBI-APOE
Caption: and NCBI (https://www.ncbi.nlm.nih.gov/). A total of 2,209 ATGs were identified in the datasets ( **Supplemental Table 2**)  Click here for additional data file
Genes (835): ABCA1, ABCB1, ABCE1, ABCG1, ABHD5, ACACB, ACSS2, ADAM17, ADH5, ADI1, ADIPOQ, ADNP, ADRM1, AEN, AGBL2, AGER, AGO2, AGT, AHI1, AHSG, AIFM1, AIM2, AKR1B10, ALDH1A1, ALDH1A3, ALDH2, ANAPC10, ANG, ANGPT1, ANGPT2, ANGPTL8, ANKDD1A, ANTXR2, ANXA1, ANXA2R, ANXA7, APLNR, APOA1, APOL6, APP, AQP5, AR, ARFIP2, ARG2, ARHGAP24, ARL3, ARRB1, ARRB2, ASF1A, ASIC1, ATF2, ATL3, ATP1A1, ATP6AP2, ATXN2, ATXN3, ATXN7, AURKB, AVP, BAG5, BAMBI, BANF1, BBC3, BCL2A1, BCL2L10, BCLAF1, BIK, BIRC2, BIRC7, BLACAT1, BMI1, BMP2, BMP4, BMPR1B, BMPR2, BMX, BPIFB3, BRCA1, BRD4, BSCL2, BSG, BSN, BST2, BTRC, C19orf12, C1QBP, C1QTNF9, C3, CA9, CAB39, CACYBP, CALR, CAMK2A, CAMP, CAMSAP2, CARM1, CASP10, CASP9, CASR, CAV1, CBX5, CC2D1A, CCDC172, CCDC191, CCDC88A, CCDC92, CCL5, CCN2, CCND1, CCNE1, CCNF, CCNG1, CCNY, CCPG1, CCR5, CD209, CD24, CD274, CD34, CD36, CD4, CD40, CD40LG, CD44, CD47, CD5L, CD82, CD84, CDH1, CDH17, CDK11B, CDK5RAP3, CDKN1C, CDX1, CEBPB, CERKL, CERS5, CERS6, CFL1, CFTR, CGAS, CHAC2, CHEK1, CHKA, CHM, CIP2A, CLCN3, CLDN1, CLDN2, CLEC12A, CLEC4G, CLPP, CNOT4, CNTNAP3, COL18A1, COL1A1, COL6A1, COPS3, COPZ1, COPZ2, CPT1C, CREBBP, CREBRF, CREG1, CRHR1, CRHR2, CROCC, CSF1, CSNK1A1, CTLA4, CTNNB1, CTSC, CTSS, CUL3, CUL4A, CUL4B, CX3CR1, CXCL12, CXCL17, CXCL2, CXCL8, CXCL9, CXCR3, CYB5A, CYLD, CYP19A1, CYP2E1, DAB2, DAB2IP, DACT1, DAOA, DAXX, DCK, DCTPP1, DDX53, DEDD, DEFB103A, DEFB4A, DENND3, DEPDC5, DICER1, DLG5, DMPK, DMXL2, DNAJA3, DNAJB11, DNAJB6, DNAJC12, DNMT1, DRC4, DRC9, DRD2, DRD3, DUOX1, DVL1, DVL2, DVL3, DYNLT1, EEF1E1, EGR1, EHMT2, EIF4G3, EIF5A, ELAPOR1, ELAPOR2, ELAVL1, ELK3, EMD, ENG, EPHA1, EPS8, ESR1, ESR2, ESRRA, ETS1, EWSR1, EZH2, FAT4, FBP1, FBXL20, FBXO2, FBXW5, FGF21, FGF7, FHIT, FKBP5, FLII, FLNC, FLT1, FLT3, FNBP1L, FOXA2, FOXE1, FOXM1, FSCN1, FSTL1, FTL, FUS, FUT1, GAK, GARS1, GAS1, GAST, GATAD2A, GCA, GFER, GFRA1, GGT1, GHRL, GJA1, GJA8, GJB5, GLA, GLDC, GLI1, GLI3, GLUD1, GNRHR, GOLGA4, GOLM1, GPNMB, GPR137, GPR137B, GPR37, GPRC6A, GPX1, GPX4, GRAMD1A, GRIN2B, GRN, GRP, H2AX, H3C14, H4C14, HAP1, HAVCR1, HCRT, HDAC8, HERC3, HERPUD1, HEXIM1, HIF1AN, HIPK3, HLA-B, HLTF, HMBOX1, HMGA2, HMGCS2, HMGN2, HMGN5, HNRNPK, HOXA10, HOXB13, HOXC6, HOXC9, HPGD, HPSE, HSD17B4, HSF1, HSPA9, HSPB7, HSPG2, HUWE1, HYPK, IAPP, IBTK, ICAM1, ICMT, ID1, ID2, ID3, IDO1, IFI27, IFI30, IFNB1, IGF1, IGF2BP1, IGFBP3, IL12A, IL12B, IL13, IL17A, IL18, IL1B, IL23A, IL23R, IL33, IL36G, IL37, IL6, IL6R, IL7R, ING1, INPP5E, IQSEC2, IRF1, IRF3, IRF8, ISG15, ITGA5, ITGB2, ITGB3, ITLN1, ITPKB, JAK1, JAK2, JMJD6, KANK3, KAT2B, KCNB1, KCNH7, KCNIP1, KCNN4, KDELR1, KDELR2, KDM1A, KDM2B, KDM4B, KISS1, KIT, KITLG, KL, KLF4, KLK1, KLK6, KPNA2, KRT18, LATS1, LCN2, LDHA, LDHB, LDLR, LGALS1, LGALS3, LGALS9, LGMN, LILRB1, LITAF, LMNA, LPA, LRG1, LRP1, LRPPRC, LRRC25, LRRFIP2, LTBP1, LZIC, M6PR, MACC1, MAD1L1, MAGED1, MAGT1, MAOA, MAP1B, MAP1S, MAP3K11, MAP3K7CL, MAPKAPK2, MAPKAPK3, MAPRE1, MARCHF2, MARCHF6, MARCHF7, MAVS, MCOLN2, MCOLN3, MED19, MEF2A, MFF, MIF, MLH1, MLKL, MLXIPL, MMP1, MMP13, MMP14, MMP9, MSI2, MST1, MT2A, MTA1, MTPAP, MUC5AC, MVP, MYCBP2, MYH11, MYO1C, MYO6, NACC1, NAPA, NAT10, NCAPD3, NCOA3, NDRG2, NF1, NFE2, NGF, NGFR, NHERF1, NHLRC1, NIBAN1, NIN, NIPBL, NKAP, NLRX1, NMI, NMT1, NOP53, NOS2, NOS3, NOTCH1, NOTCH3, NOX4, NPC1L1, NPHS2, NPM1, NPR3, NR1D2, NR1H4, NR2C2, NR3C1, NR4A1, NTRK1, NUFIP1, NUMB, OFD1, OGT, OLR1, OSBPL1A, OSCP1, OSGIN1, OTUD7B, PABPN1, PACRG, PADI4, PAN3, PAQR3, PARD3, PARL, PAX3, PCBP1, PCDH17, PCK2, PCLAF, PDCD10, PDCD4, PDCD6IP, PDE10A, PDE4A, PDIA6, PDZK1IP1, PEBP1, PEG3, PER1, PEX13, PEX2, PFKFB3, PFKFB4, PFN1, PGF, PGR, PGRMC1, PHB1, PHB2, PHLDA1, PHLDA2, PHLPP2, PI4K2A, PIAS4, PICALM, PIM3, PKD2, PKLR, PKM, PLA2G4A, PLA2G5, PLAC8, PLEKHF2, PLEKHM1, PLEKHM2, PLK1, PLSCR1, PMAIP1, PMEPA1, PML, PNPLA2, PNPLA5, POU5F1, PPAN, PPARA, PPARG, PPIAL4A, PPP1R13L, PPP1R3B, PPP3CA, PPT1, PRAM1, PRDX1, PRDX2, PRG4, PRKCSH, PRNP, PRODH, PROM1, PRPF8, PRR13, PRSS57, PSEN2, PSMD10, PTBP1, PTGER4, PTP4A3, PTPN2, PTPRS, PYCR2, QDPR, RAB13, RAB18, RAB29, RAB30, RAB32, RAB35, RAB39A, RAB3IP, RAB41, RAB4A, RAB7B, RABL3, RAC3, RACK1, RAD23A, RAD51, RALYL, RARA, RARRES1, RARRES2, RASAL2, RASD2, RASSF1, RBPJ, RBX1, RCC2, RDH12, RELN, RIGI, RIPK3, RMDN3, RNASEL, RND3, RNF166, RNF168, RNF185, RNF216, ROCK2, ROS1, RPIA, RPL15, RPS19, RPS27L, RUNX2, RUSC1, RUSC2, S100A4, S100A8, S100A9, S1PR1, SCD, SCRIB, SDCBP, SDHD, SERPINA4, SERPINF1, SET, SGK1, SGPP1, SHH, SIGMAR1, SIRT3, SIRT4, SIRT5, SIRT6, SIX1, SKP2, SLC11A2, SLC16A1, SLC16A3, SLC25A46, SLC27A4, SLC29A1, SLC2A4, SLC2A8, SLC2A9, SLC33A1, SLC37A4, SLC5A5, SLC67A1, SMAD1, SMAD2, SMAD3, SMAD4, SMAD5, SMAD7, SMARCA4, SMG1, SMIM31, SMYD3, SNAI1, SNPH, SNX10, SNX18, SOCS3, SOX18, SOX2, SP1, SP8, SPAG5, SPARC, SPG11, SPHK2, SPI1, SPINK1, SPP1, SPRED2, SRP54, SRPX, SRSF3, SSB, SSNA1, SSRP1, STAT1, STK38, STMN1, STX5, SUB1, SULF1, SUMO1, SYNJ1, SYT11, SYVN1, TAGLN, TARDBP, TAX1BP1, TBC1D17, TBKBP1, TCF20, TCF3, TCHP, TCTN2, TECPR2, TERT, TET1, TET2, TFDP3, TFRC, TGFB1, TGFB2, TGFBI, TGFBR2, TGM2, THBS2, TIMM44, TINCR, TIPARP, TIPE1, TIPE2, TLR2, TLR3, TLR4, TLR7, TLR8, TLR9, TMBIM6, TMED10, TMEM192, TMEM208, TMEM230, TMEM39A, TNF, TNFAIP3, TNFRSF10B, TNFRSF1A, TNFSF13B, TNRC6C, TOLLIP, TOM1, TP53BP2, TRAP1, TREH, TRIM11, TRIM14, TRIM16, TRIM17, TRIM23, TRIM27, TRIM34, TRIM38, TRIM5, TRIM50, TRIM59, TRIM6, TRIM68, TRIML1, TRIML2, TRPA1, TRPC1, TRPC4, TRPC5, TRPC6, TRPM2, TRPM7, TRPM8, TRPV1, TTK, TTR, TUBGCP4, TUFM, TXN, TXNDC17, TXNIP, U2AF1, UBA6, UBASH3B, UBE2B, UBE2I, UBE2V1, UBL4A, UCP2, UFL1, UHRF1, UNC13D, UNC5A, USF1, USP14, USP19, USP20, USP22, USP36, USP8, USP9X, VCAM1, VHL, VMA21, VPS11, VPS13B, VPS29, VPS51, VRK2, VTI1A, VWF, WASF3, WIF1, WNK1, WNK4, WNT1, WNT16, WNT3A, WNT5A, WRN, WT1, WWOX, XAF1, XDH, XIAP, XPO1, XRN1, YAP1, YEATS4, YWHAQ, YWHAZ, YY1, ZBTB38, ZFP36, ZFPL1, ZFYVE26, ZNF32
